Paper: PMC7921023
Source: Rummagene, which extracts columns of genes from supplementary tables. Genes are given as human symbols even where the study used another organism, and not in the table's order.

Column: 10549_2020_5986_MOESM1_ESM.docx-0-Gene
Caption: Supplementary file1 (DOCX 290 kb)
Genes (6): BRCA1, BRCA2, CDH1, PALB2, PTEN, TP53

Column: 10549_2020_5986_MOESM1_ESM.docx-1-Gene
Caption: Supplementary file1 (DOCX 290 kb)
Genes (7): BRCA1, BRCA2, CDH1, MSH6, PALB2, PTEN, TP53

Column: 10549_2020_5986_MOESM1_ESM.docx-2-Gene
Caption: Supplementary file1 (DOCX 290 kb)
Genes (5): BRCA1, BRCA2, CDH1, PALB2, TP53
